Paper: PMC13738795
Gene lists read by software from the paper's tables and supplementary files (Rummagene). Names were converted to human gene symbols, whatever the organism studied; row order is not kept.

Column: es6c07407_si_002.xlsx-Excel_Table_S1-Unnamed_1; es6c07407_si_002.xlsx-Excel_Table_S2-Unnamed_1; es6c07407_si_002.xlsx-Excel_Table_S3-Unnamed_1; es6c07407_si_002.xlsx-Excel_Table_S4-Unnamed_1; es6c07407_si_002.xlsx-Excel_Table_S5-Unnamed_1; and 3 more
Genes (430): AARSD1 ABHD14B ABL1 ACAA1 ACTN4 ADA ADAM15 ADGRB3 ADGRG1 AFP AIF1 AIMP1 AKR1B1 AKT1S1 ALCAM ALPP ANGPT1 ANGPT2 ANPEP ANXA1 ANXA10 AOC1 AREG ARG1 ARHGAP25 ARTN ASGR1 ATP6V1D ATP6V1F AXIN1 AXL AZU1 BRK1 BST2 C1QA CA9 CALCOCO1 CARHSP1 CASP2 CASP3 CBLN4 CCL11 CCL13 CCL15 CCL16 CCL17 CCL19 CCL2 CCL20 CCL23 CCL24 CCL25 CCL27 CCL28 CCL3 CCL4 CCL7 CCL8 CCN1 CCT5 CD160 CD163 CD207 CD22 CD244 CD27 CD274 CD28 CD300E CD302 CD33 CD4 CD40 CD40LG CD48 CD5 CD6 CD63 CD70 CD83 CD8A CD93 CDC27 CDCP1 CDH15 CDH17 CDH5 CDHR2 CDKN1A CEACAM1 CEACAM3 CEACAM5 CERT1 CETN2 CGB3 CHI3L1 CHIT1 CLIP2 CLSTN1 CNPY2 CNTN1 COL1A1 COL9A1 CPA1 CPB1 CPE CPVL CRADD CRIP2 CRNN CRTAM CSF1 CST5 CSTB CTF1 CTSD CTSV CTSZ CX3CL1 CXCL1 CXCL10 CXCL11 CXCL12 CXCL13 CXCL14 CXCL16 CXCL5 CXCL6 CXCL8 CXCL9 DCN DCTPP1 DEFB4A DLK1 DLL1 DNER DPEP1 DPEP2 DRG2 DSG3 DUSP3 ECE1 EGF EGFR EIF4B ELOA EPHA10 EPHA2 EPHB4 ERBB2 ERBB3 ERBB4 EREG ERP44 ESM1 FABP4 FADD FAS FASLG FCAR FCRLB FGF19 FGF2 FGFBP1 FGFR2 FHIT FKBP5 FKBP7 FLT1 FLT3 FLT4 FOLR1 FOLR3 FOXO3 FURIN FUS FUT8 GALNT7 GAMT GBP2 GDF15 GDNF GFER GGA1 GGT5 GOPC GP6 GPA33 GPC1 GPNMB GRN GSTP1 GZMA GZMB GZMH HBQ1 HEXA HGF HLA-E HMBS HMOX1 HMOX2 HSP90B1 HSPB6 HSPG2 ICAM2 ICAM4 ICOSLG IFI30 IFNG IFNGR1 IFNGR2 IFNL1 IGF1R IGFBP1 IGFBP7 IKZF2 IL10 IL10RB IL12B IL12RB1 IL13 IL15 IL17A IL17C IL17F IL17RA IL18 IL1B IL1R1 IL1R2 IL2 IL20RA IL2RB IL32 IL33 IL3RA IL4 IL5 IL6 IL6R IL7 ILKAP IMPA1 ING1 INPP1 ISLR2 ITGAV ITGB2 ITGB5 JCHAIN KIFBP KIR2DL3 KIR3DL1 KIRREL2 KITLG KLB KLK11 KLK13 KLK4 KLK6 KLRD1 L1CAM LACTB2 LAG3 LAMP3 LAP3 LEPR LIF LIFR LSP1 LTA LTBP3 LTBR LY9 LYN LYPD3 MAD1L1 MANSC1 MB MEPE MIA MLN MMP10 MMP12 MMP2 MMP3 MMP7 MMP9 MPO MSLN MYO9B NAA10 NAMPT NCR1 NCS1 NDRG1 NECTIN4 NEFL NELL1 NGF NOS3 NPM1 NPY NRTN NT5C3A NTF3 NXPH1 OSM PAEP PCDH1 PCSK9 PDCD1 PDCD1LG2 PECAM1 PFDN2 PGF PGLYRP1 PHOSPHO1 PI3 PLA2G10 PLAUR PMVK PODXL PON3 PPP3R1 PPY PRTFDC1 PRTN3 PSG1 PSMD9 PSME1 PSPN PTN PTP4A1 PTPN1 PTPRM PTS RAB6A RARRES2 RBKS RET RETN RFNG RNF31 RP2 RPS6KB1 RSPO3 S100A11 S100A12 S100A16 S100A4 SCAMP3 SCG2 SCGB3A2 SCGN SCLY SDC1 SELE SELP SEZ6L SFRP1 SFTPA1 SFTPD SIRT2 SLAMF1 SMOC1 SNCG SPARC SPINK4 SPON1 SPP1 SRP14 STAMBP SULT1A1 TBCB TBL1X TCL1A TEK TFF3 TFPI TFPI2 TGFA TGFBR2 TIMP4 TLR3 TNF TNFAIP8 TNFRSF10C TNFRSF11B TNFRSF12A TNFRSF13C TNFRSF14 TNFRSF19 TNFRSF1A TNFRSF1B TNFRSF21 TNFRSF4 TNFRSF6B TNFRSF9 TNFSF10 TNFSF11 TNFSF12 TNFSF13 TNFSF13B TNFSF14 TPMT TPPP3 TPT1 TREML2 TRRAP TSLP TXLNA TXNDC15 UBAC1 UBE2F USO1 VAT1 VEGFA VIM VMO1 VPS37A VPS53 VSTM1 VWA1 WFDC2 WIF1 WWP2 XPNPEP2 YTHDF3

Column: es6c07407_si_002.xlsx-Excel_Table_S11-Unnamed_1
Genes (5): ALPP CARHSP1 CGB3 CX3CL1 LAMP3

Column: es6c07407_si_002.xlsx-Excel_Table_S13-Unnamed_2
Genes (166): ABHD14B ADAM15 AFP AIMP1 ALPP ANGPT1 ANGPT2 ANXA10 AREG ARTN BRK1 BST2 C1QA CASP2 CBLN4 CCL11 CCL13 CCL15 CCL17 CCL20 CCL4 CCL8 CCN1 CCT5 CD163 CD207 CD22 CD244 CD27 CD300E CD302 CD33 CD5 CD83 CDCP1 CDH15 CDH17 CDHR2 CEACAM3 CEACAM5 CGB3 CHI3L1 CNPY2 CNTN1 CPA1 CPB1 CPVL CRNN CSF1 CST5 CSTB CTSZ CX3CL1 CXCL1 CXCL10 CXCL11 CXCL12 CXCL13 CXCL16 CXCL5 CXCL6 CXCL8 CXCL9 DCTPP1 DEFB4A DNER DPEP1 DPEP2 DSG3 EGF EPHB4 ERBB2 ERBB4 EREG ESM1 FASLG FCAR FGF19 FGFR2 FOLR1 FURIN FUT8 GALNT7 GBP2 GDF15 GDNF GGA1 GPA33 GPNMB GRN HBQ1 HEXA HGF HSPB6 ICAM2 IFNG IFNGR1 IL12RB1 IL17C IL17F IL18 IL1R1 IL2 IL20RA IL32 IL33 IL5 IL6 ISLR2 ITGAV ITGB2 KITLG KLK4 L1CAM LACTB2 LAMP3 LEPR LIFR LTA LTBP3 LYN MIA MMP12 MSLN OSM PAEP PDCD1 PDCD1LG2 PFDN2 PGLYRP1 PI3 PLAUR PON3 PRTN3 PSPN RARRES2 RSPO3 S100A4 SCGB3A2 SELE SEZ6L SFTPA1 SMOC1 SPARC SPINK4 SPON1 TEK TGFA TGFBR2 TNFRSF11B TNFRSF12A TNFRSF14 TNFRSF19 TNFRSF1A TNFRSF1B TNFRSF4 TNFRSF9 TNFSF10 TNFSF11 TNFSF13 TNFSF14 TREML2 TSLP VEGFA WFDC2 XPNPEP2

Column: es6c07407_si_002.xlsx-Excel_Table_S14-Unnamed_2
Genes (125): AARSD1 ADAM15 AFP ALPP ANGPT1 AREG ARG1 ARTN BST2 C1QA CARHSP1 CASP2 CBLN4 CCL11 CCL13 CCL17 CCL20 CCL7 CCN1 CD244 CD33 CD5 CD6 CD83 CDC27 CDCP1 CDH17 CEACAM3 CGB3 CNPY2 CNTN1 CPVL CRNN CSF1 CST5 CX3CL1 CXCL1 CXCL10 CXCL11 CXCL12 CXCL13 CXCL5 CXCL6 CXCL8 CXCL9 DCTPP1 DPEP2 EGF ELOA EPHA10 ERBB2 ERBB4 EREG FASLG FCAR FCRLB FOLR1 FUS FUT8 GBP2 GDNF GGA1 GGT5 GPNMB HBQ1 HEXA HMBS HSPB6 ICAM2 IFNG IFNL1 IGF1R IGFBP1 IL12RB1 IL17A IL17C IL17F IL18 IL1R2 IL2 IL2RB IL32 IL33 IL4 ISLR2 ITGB2 ITGB5 KLB KLK4 L1CAM LAMP3 LEPR LIFR LY9 MMP12 MSLN NPM1 NRTN PDCD1 PDCD1LG2 PHOSPHO1 PODXL PRTN3 PSMD9 RBKS S100A4 SDC1 SPARC SPINK4 SRP14 TEK TGFBR2 TNFRSF10C TNFRSF12A TNFRSF19 TNFRSF1A TNFRSF4 TNFRSF6B TNFSF10 TNFSF11 TNFSF14 TPMT UBAC1 WFDC2 YTHDF3

Column: es6c07407_si_002.xlsx-Excel_Table_S15-Unnamed_2
Genes (161): AARSD1 ADAM15 ADGRB3 AFP ALPP ANGPT1 AREG ARG1 ARTN BST2 C1QA CARHSP1 CASP2 CBLN4 CCL11 CCL13 CCL15 CCL17 CCL28 CCL4 CCL7 CCN1 CD22 CD244 CD300E CD33 CD5 CD6 CD83 CDC27 CDCP1 CDH17 CEACAM1 CEACAM3 CEACAM5 CGB3 CHI3L1 CNPY2 CNTN1 CPVL CRNN CRTAM CSF1 CST5 CSTB CX3CL1 CXCL1 CXCL10 CXCL11 CXCL12 CXCL13 CXCL16 CXCL5 CXCL6 CXCL8 CXCL9 DCTPP1 DEFB4A DPEP2 DSG3 EGF ELOA EPHA10 ERBB2 ERBB4 EREG FASLG FCAR FCRLB FLT4 FOLR1 FUT8 GBP2 GDF15 GDNF GGT5 GPNMB HBQ1 HEXA HGF HMBS HSPB6 ICAM2 ICOSLG IFNG IGF1R IGFBP1 IKZF2 IL12RB1 IL17A IL17C IL17F IL18 IL2 IL2RB IL32 IL33 IL4 IL5 IL6 ISLR2 ITGAV ITGB2 ITGB5 KITLG KLB KLK4 L1CAM LAMP3 LEPR LIFR LY9 MMP10 MMP12 MMP9 MSLN MYO9B NOS3 NPM1 NRTN NXPH1 OSM PDCD1 PDCD1LG2 PHOSPHO1 PLA2G10 PODXL PRTN3 PSMD9 RARRES2 RBKS S100A4 SDC1 SELE SEZ6L SPARC SPINK4 SPON1 SPP1 SRP14 SULT1A1 TCL1A TEK TGFA TGFBR2 TLR3 TNFRSF11B TNFRSF12A TNFRSF19 TNFRSF1A TNFRSF4 TNFRSF6B TNFSF10 TNFSF11 TNFSF13 TNFSF14 TPMT UBAC1 VEGFA WFDC2 YTHDF3
